Paper: PMC12834787
Source: Rummagene, which extracts columns of genes from supplementary tables. Genes are given as human symbols even where the study used another organism, and not in the table's order.

Column: DataSheet1.pdf-0-antigen
Genes (7): COL3A1 CXCL12 COL1A1 SMN1 LOXL2 PTPRC CD68

Column: DataSheet1.pdf-3-RGS5
Genes (66): MYC HIGD1B GPX3 ATP1B3 CNTNAP3 AQP1 IL33 COL3A1 LEF1 C7 CD9 GIMAP2 LAP3 LAMP1 COL14A1 IFNGR1 GNAI2 LOXL2 IFITM2 TNFSF10 SLIT3 LRRC32 STAT3 PDGFRB IFITM3 CFH IGFBP5 DLC1 TCF4 CCL2 NRP1 YBX3 STAT5A HEG1 LGALS3 ACKR1 GIMAP5 COL6A1 CD36 CPE ENTPD1 ICAM1 MGP TGFBI FN1 CD74 JUN FOXO1 CCND2 EGR1 IL3RA EMCN IFI27 COL1A1 LGALS1 LGALS9 CD63 SOCS3 IL15RA CD34 NOTCH3 ZBTB16 CALD1 COL1A2 CD40 C1S

Column: DataSheet1.pdf-4-ANXA5
Genes (5): KDELR1 PDIA6 FYN GAPDH S100A4
